Gene lists read by software from the paper's tables and supplementary files (Rummagene). Names were converted to human gene symbols, whatever the organism studied; row order is not kept.

Genes (5): TLR1, TLR10, TLR2, TLR4, TLR6
Column: v1.xml-Table_2-TLR

Paper: PMC2718769
